Paper: PMC3638942
Gene lists read by software from the paper's tables and supplementary files (Rummagene). Names were converted to human gene symbols, whatever the organism studied; row order is not kept.

Column: v1.xml-Table_1-Gene
Genes (7): BBS1, BBS2, BBS4, BBS5, BBS7, BBS9, MKKS
